Paper: PMC9526468
Source: Rummagene, which extracts columns of genes from supplementary tables. Genes are given as human symbols even where the study used another organism, and not in the table's order.

Column: Supp_TableS1.docx-0-Gene
Caption: PCR was performed using 0.2 μM of each primer (primer sequences are listed in **Supplementary Table S1**)  Supplemental data
Genes (6): GAPDH LAT2 SLC16A10 SLC16A2 SLCO1A2 SLCO4A1
